Gene lists read by software from the paper's tables and supplementary files (Rummagene). Names were converted to human gene symbols, whatever the organism studied; row order is not kept.

Genes (413): LPAR1, RHOQ, PDPK1, DOCK1, MDM2, CCN2, MMP13, RAD9A, XIAP, ANXA2, RIPK1, CDCP1, CASP8, ID2, CSNK2A1, SLC2A1, BCL2L15, HMGA1, EDAR, PTPN11, TNFRSF1A, DYNLL2, BST2, PDGFRB, KLF12, S100A7, ITGA5, SFN, BUB1, TP53, IL6, HMCN1, CCDC80, MMP11, S100A4, THBS1, TNFRSF12A, FAS, ZBTB7A, SNAI2, MYH9, PDCD6IP, CEBPB, PDK4, SPIB, SIRT6, TPM1, CDH1, ANGPTL4, SPINK1, EEF2K, ZEB1, STK11, CASP3, YAP1, NOTCH1, FASLG, LGALS1, ILK, ANKRD13C, GDF2, CRABP2, MAP3K7, SDCBP, SERPINE1, MYC, CASP9, LDHA, KDR, HSPB1, PPP1R13B, AKT1, FBLIM1, RB1, CALR, EZR, ANXA5, BID, CEMIP, TRIM31, DAPK2, PLAUR, MAVS, BAX, CASP6, CXCL8, PPP2R5A, CXCL12, TWIST1, CRYBA1, RHOA, VTN, CDH2, NFE2L2, ITGB5, PIK3CA, ITGB4, MTA1, KRT14, ZNF304, PPARG, PTK6, ADCY10, TFDP1, BIN1, BIRC3, ARHGDIB, BCL2, ONECUT1, CD36, MYO5A, SOD2, EHMT2, VPS37A, RHOC, DAPK1, JUP, TLN1, HRAS, SESN3, FOXO3, INHBB, FOXC2, AKT3, CDK11B, SIK1, ERBB2, TLE1, PAK1, CSK, SKP2, TRAF2, PHLDA2, GNE, SRSF3, DLG1, MMP9, ACP1, BAG1, RACK1, TLE5, CCND1, OGT, PIK3CG, SATB1, ITGB1, RPS6KB1, CYCS, RAC3, CPT1A, BIRC5, EDIL3, PIK3R3, MAPK3, ATF4, ITGA8, TIAM1, CDKN2A, RAC1, AFP, XAF1, F3, HK2, PRKACA, ELK1, BRCA2, BCL2L11, PPP2CA, KL, FASN, MAOA, NKX2-1, SMAD7, BAD, EZH2, NGF, CCDC178, IQGAP1, HIF1A, SESN1, MYBBP1A, CCR7, PIK3R1, ELANE, CEACAM5, PRKCA, PLK1, SMARCE1, ENDOG, CDC25C, PTK2B, BDNF, PIK3CB, EDA2R, ANGPTL2, BCL2L2, PIK3R2, OCLN, LTF, BRAF, FADD, PYCARD, CD151, CEACAM4, HAVCR2, LTB4R2, EPHB6, PRP4K, FN1, YWHAZ, TP73, BNIP3L, NDRG1, NOTCH3, LRP1, IKBKG, BMP6, ETV4, ARHGDIA, STK38, PXN, GLUD1, SHC1, CSPG4, SIRT3, TSG101, CEACAM1, FER, SLCO1B3, BRMS1, QSOX1, HSP90B1, IRF6, OLFM3, GKN1, ADAMTSL1, E2F1, SFRP1, SERPINB1, TUBB3, CD44, HGF, PTRH2, BCL2L1, RANBP9, AR, RAF1, PAK3, GLO1, MAP3K1, PIN1, ABHD4, CASP2, SPHK1, PRKCQ, HMOX1, LAMB3, CASP10, DAP3, TNC, RBL2, UBE2C, IFI27, PARP1, TP63, PBK, CD24, AFAP1L1, CAV1, CDK11A, PLG, PLAU, ATF2, CRYAB, EIF2AK3, CDH3, CXCR4, SLC39A6, CEACAM6, GSK3B, PTGS2, EEF1A1, PPP2R1A, BUB3, CTBP1, BSG, CPEB2, MET, ITGB3, SPP1, ITGA3, PTPN1, VEGFA, MGAT5, PAK2, MAPK8, CTNND1, CHEK2, BNIP3, MTOR, PPP2R2D, PDCD4, CDKN1A, ITGAV, NTRK3, CRIPTO, PITPNC1, ABHD2, EPHA2, MCL1, MSLN, SIRT1, CDKN1B, ITGA6, RHOG, NTRK2, NRAS, MAPK1, PRKD1, CEACAM3, RHOB, CLU, IGF1R, LGALS3, NQO1, MMP2, BAG4, SETD2, APOBEC3G, MTDH, FOXA1, ABL1, TIMP1, CDC42, PLAT, SP1, LATS1, GRHL2, TAGLN, CCN6, PTHLH, ITPRIP, SRC, ITGA4, ACTG1, TGFB1, HTRA1, NTF3, PAK4, TSC2, MAPK11, KRAS, CCAR2, BAK1, CCN1, PCNA, CEACAM8, CFLAR, TLR3, RBFOX2, CDK1, SMAD4, ARHGEF7, CLDN1, NTRK1, PRKCI, KDM3A, PTEN, MUC1, ZNF32, TNFSF10, TNFRSF10B, CTNNA1, ITGA2, LAMA3, MAP2K2, SESN2, BCAR1, MNX1, CTNNB1, MAD2L1, SIK2, PIP5K1C, PTK2, SERPINA1, PIK3C2B, CDKN3, AKT2, EGF, RPS6KA3, CTTN, MAP2K1, SCRIB, SIRPA, SH3GLB1, LAMC2, ZEB2, COL4A2, CBL, CD63, ROCK1, BMF, RELA, EGFR, COL13A1, STAT3, FGF2, NOX4, GLI2, IGF1, LMO3, F10, PRDX4
Column: 10495_2024_1994_MOESM1_ESM.xlsx-Supplementary_Table_1-ID

Paper: PMC11416391
